Source: Rummagene, which extracts columns of genes from supplementary tables. Genes are given as human symbols even where the study used another organism, and not in the table's order.

Genes (7): PLIN2 DGAT2 SCD5 KLK15 DGAT1 SCD FAS
Column: ijms-17-01868.nxml--Genes
Caption: sequences of the sense and antisense primers used for amplification are shown in the **Table 2**  Primer sets used in the real-time PCR studyβ-actinCPT-1ACOMCADFASACCSCD1SCD2DGAT1DGAT2ADRP

Paper: PMC5133868
